Source: Rummagene, which extracts columns of genes from supplementary tables. Genes are given as human symbols even where the study used another organism, and not in the table's order.

Genes (5): GAPDH, BGLAP, IBSP, SATB2, RUNX2
Column: v1.xml-TABLE_1-Primer

Paper: PMC3218567
